Paper: PMC7289790
Gene lists read by software from the paper's tables and supplementary files (Rummagene). Names were converted to human gene symbols, whatever the organism studied; row order is not kept.

Column: 41598_2020_66494_MOESM1_ESM.docx-2-Gene
Caption: and spinal cord obtained from two individuals. Following the pipeline described in Supplementary Fig. **S1**  Supplementary Information
Genes (12): NR3C1, SLC6A3, NOS1, TH, HRH2, ESR1, TPH2, AVPR1B, NPY, NR3C2, HDC, AR
